Paper: PMC11407950
Gene lists read by software from the paper's tables and supplementary files (Rummagene). Names were converted to human gene symbols, whatever the organism studied; row order is not kept.

Column: mmc2.xlsx-Table_S2-Table_S2_Androgen_receptor_signaling_pathway_associated_genes_collected_from_MSigDB
Genes (909): SLC39A4 PRKD1 ZFP36L2 PHYH PIDD1 PLOD2 SNX7 ACTN2 ELK4 CLDN8 MT1H DDX31 MGP HEYL FMO5 CDK6 DCLK1 CYP11A1 POR DHX37 BTG2 CYP4F8 GADD45B RAD54L HSD17B2 KAT2B POP1 PALM2AKAP2 INSR SIN3A TSC22D2 GTF2H3 SMIM40 ORM2 HCFC1R1 EDA ATXN3 TPT1 UBL3 H2AC7 KLK4 SNW1 ZNF550 RELA H2BC12 SCCPDH MTERF4 TMC5 UGDH LIMK2 H2BC6 FBXL7 H2BC9 CTNNB1 PDXK MERTK PLEKHA1 LPCAT4 AKT2 TULP4 HELLS CD5 PHLDA2 RABGAP1L ZNF84 SCGB2A2 NR0B2 ZNF318 PMEPA1 EEF1A2 HES6 NCOR2 HDDC2 TRIB1 REPS2 TDO2 RASAL1 CDC42 TLK1 HS6ST1 HSD17B12 GPD1L JUND PTPA FADS1 ZFPM2 FBXW7 BARD1 CENPN SLC26A2 H4C6 H2BC10 FLNA CALR DUSP6 H2AC6 CAPZB HFE SULT1A1 GATA4 PDGFB EFNB2 ABCC1 PECAM1 MCL1 HSD11B2 H2BC26 FGFR1 SMARCA4 SMARCE1 VAMP7 OBSL1 ANKH VDR H2AZ1 CREBBP SRC NCOR1 EFNB3 MINDY3 CDYL SLC27A2 RPS2 ARID5B PLPP2 NSG1 GGTLC1 SLC29A3 HOXA10 SRF BRCA1 SLC29A1 TARP ADAM20 GSTM3 NUP160 UGT1A6 MARCKS LAMA4 PAK6 H2AC19 GSR WIPI1 ABCB9 TMEM8B RBM28 ALG6 RAD51D RB1 H3C11 RHOB SLC15A2 CDK8 KLK3 TLE5 SSBP2 H3C10 BCHE SP1 ADM B4GALNT1 NR2F1 PROKR2 COL15A1 TOR1AIP2 IL1B MAFB SERPINH1 H2AC14 PTP4A1 RAC1 TINAGL1 DUSP4 SNPH TACR3 ABCC2 PGM3 KLHL42 DDX17 GPS1 EVL SGTA FKBP4 H2AB1 JUN ROCK2 GATA3 FXR2 CCND1 H4C12 HSD17B3 PAX9 BMPR1B RAB27A TIAM1 MTF2 SLC9A1 LHB MN1 SLC37A4 H4C3 ZNF552 H2BC3 UGT2B7 SMYD5 B2M ITPR1 TMEM33 H2BC8 ANXA9 ELOVL5 TZMP1 UGT2B11 HERC3 RUNDC3A CDK1 ZBTB7A HGD PIK3R2 GSK3A SRY STIM1 NDNF CACNG4 PPARGC1A WDR11 KLK2 IDS CLCN3 SYNGR1 ALCAM GNAI3 DHRS3 NEDD4L CAMP FUT3 CDC25A AR CCND3 CYP2C9 S100P SLC4A1AP ARHGEF28 PDZRN3 HP1BP3 ZNF322 SLC50A1 PLPP1 ARID5A EPB41L4A PAQR4 DDX5 IGFBP5 PDE4B FYB1 CYBRD1 EAF2 NCOA1 RDH5 INSIG1 GSK3B PHB1 KISS1 EIF3B MICALL2 COBL CA5B MAF HSD3B2 SLC19A2 ALAS1 GADD45G NCDN H4C9 HOMER2 PHC1 H2BC15 ZPR1 WWC3 EPB41L2 ABHD2 PATZ1 RAB15 NMU RPL39L GAL3ST4 ROCK1 PIAS2 NR4A3 SMAD4 INPP4B CYP3A5 FN1 PRDM2 TRAIP TCAF1 SMARCB1 ZNF350 BMF EPS8 HMGCR PREP SOS1 SRD5A2 DST ELL2 RNF125 H2AJ SMC1A WWC1 TRAF7 AMIGO2 KIF5C SIGLEC15 FOXO1 H4C8 PIK3R1 PEX5 EFCAB6 PIAS4 PCBP4 IDI1 ALDH4A1 AHNAK NGLY1 EHHADH DZIP1 PLCB1 ADRM1 IQGAP2 TRAPPC14 MCAM MAK FGF17 FGD1 AZGP1 H4C14 H3C8 BUD31 H2AX PTK2B ABLIM3 PDIA5 H3-3B SULT2A1 IRS1 TGFB1I1 H1-0 CYP4F12 CDKN1A ANXA6 PSMB8 IDH2 SAFB2 LEP H2AC8 HMGCS1 SRD5A3 SEC24D ATAD2B THBS1 PTPN14 PKN1 CPE STAG2 LMAN1 JRKL RHOXF1 H4C13 FGF8 HPGD CHST10 EP300 PRKCB ZMIZ1 SNTA1 PIP EDN1 H3C4 PRPF19 H4C5 FRAT2 TAF9B ALDH1A3 PRKAR2B PDLIM5 DBP RAD1 H3C2 BLMH UNC13B SIRT1 ACACA CPOX GPA33 PIN1 STOM HSPA4 DMRT3 HSD17B14 AEN HSD17B6 MMP16 PDK2 BBOF1 PRRC2C MPP1 H4C1 FHL2 PRDX1 LEPR ASPH NSMF LTB4R DMXL2 ATXN1 ZBTB16 GNG10 SLC25A14 RANBP3 USPL1 GNRHR PYGB EVI5 ARHGAP35 LGALS3 NKX3-1 MCM5 CEP170B XRCC6 HSD3B1 NR2F2 MVK SNAP25 CSH2 KAT8 H2AC18 RXRA VTCN1 ZC3H3 ST7 POMC H2BC7 RECQL4 RLN1 HDAC6 RDH16 AKR1C2 HDAC1 RAB4A AKAP9 POLR3A IL19 SLC30A7 CYP2A6 HLA-A SPDEF B4GALT1 TNNI3K NR1I3 SDC4 CNTNAP2 CYP2B6 NMNAT2 HSPH1 KRT8 ZFR H2BC13 BCAM KLF4 WNT4 UGT1A4 CSPG5 ASAP3 UBE3A ITGAV TSKU SPRY4 RRP12 DAB2 HSD17B8 GNRH1 KAT7 RAPGEF3 FMO1 SRP19 CPD CDH11 MAST4 RBM10 KDM3A CYP2C19 ECHDC2 UBE2J1 WLS EPHA4 CD3E NCOA3 PTEN DAXX RPLP2 MCM4 DHFR UGT1A9 AKT1 CGA RGS10 THAP11 KIAA0319L CASP7 RAD9A CRABP2 RNF4 TIPARP HOXC5 GSTT1 CYP4B1 H3C1 TUBB2A SERPINI1 EPN2 ARG2 H2BC5 ID2 BAG1 CST11 TRIM68 NCOA2 FKBP11 NOC4L AHCY H2BC11 BRIP1 UBE2I SAT1 CACNA1D TAC3 CXCR4 UBE4B VAPA SGK1 CYFIP2 IGFBP3 MCCC2 AKAP5 PRPF6 POLD4 MYBPC1 BCL7A CAMKK2 ABCC5 ZDHHC13 TBC1D31 SAMHD1 PLSCR1 TNFAIP8 TMEM106C TERT CYP17A1 PIK3CA SDC2 PRKACA BAP1 RAB3A FAM174B TAF1 SUZ12 KRT19 SUMO1 ABCB1 DSP NR5A1 H2AC4 FKBPL FARP1 FLNB DALRD3 DCTN3 SOCS7 GMDS RRBP1 GNB5 PELI2 STAT3 PALLD TPD52 SCD NSD2 FAAP100 PYCARD H2BC1 SPCS3 NSD1 SIL1 PPP4R3A H6PD CYP4A11 MTMR9 FOXP1 LIFR PIAS3 C1orf21 STS TNC DHRS9 QKI KDM1A HSD17B7 LILRB3 FOXH1 AKR1D1 ARNT RAI14 PISD KREMEN2 AFF1 PRKCD ASH1L PPDPF PGCKA1 RFTN1 ACTN1 SMAD6 PLK4 RNF41 ZNF432 HSD17B11 ARID1A H3C15 GGT1 DNAH3 WSB1 H3C14 ZBTB10 SFRP1 SMO PSIP1 H4C15 FASN RPS14 H3C3 PLEKHA6 RNF14 PINK1 SEMA3C CHRNA3 SERINC5 SMAD3 RUNX2 DUS2 ENO2 SLC35D1 SMS LTBP1 BNC2 SAP25 H2AZ2 BACH2 ATP5F1D SUSD4 MICAL2 PPARD H2BC17 ZC3H13 PIP5K1A ANP32E TFF1 DBI DTX3 EGFR CTBP1 LGR4 ELMO2 SOD2 RRM2 IFITM3 PRAF2 RND1 ACSL3 SRD5A1 MAPT ERF RPS6KA3 STK39 FASTKD4 TRIM33 EPHB1 SIX2 FKBP5 ST6GAL1 WWOX MED13L AKR1C1 LUZP4 KHK H3C13 MAP3K8 PIAS1 AP2A2 H4C11 HSP90AA1 RNF6 TTC12 GPRC5A SSH1 FBLN1 PDE6D GSTA2 SOX9 CDKN2C ARVCF NCOA4 BMP7 LCT RIBC2 CDC14B CYREN RACK1 IGFBP2 ARRB1 TSC22D1 ETV5 PARK7 TMEM123 MAP7 AKR1C4 TMF1 SEPTIN8 FSHB MZB1 TRAPPC13 H4C4 TRMT61A MAP3K1 PARP2 SIPA1L1 PTK2 ENTREP1 BDKRB1 PRSS8 PRMT2 AQP3 ABCC3 NT5DC1 FAR2 PIK3R3 FUT6 DNAJB9 CYP19A1 CIAPIN1 STEAP4 KDM4B HSD17B10 H3-3A KDM4C AKAP6 STUB1 TMPRSS2 CHST1 POLA1 GASK1B GNAS NR0B1 CCNE1 DHH G6PC3 TOP3A APPBP2 PSMC3IP CTNND2 CREB1 IFT122 ACHE RPL13 TRIM23 XRCC5 GM2A DNAJC7 HEATR6 DCXR DNASE2B SPP1 STK3 C1orf116 H2BC21 RTN1 ESR1 THRAP3 SORD MYC CYP11B1 UGT1A1 BAMBI PTPN21 CHD7 GUCY1A1 SCGB2A1 H2BC4 GFUS CHAF1A SEC14L2 NODAL H4C2 FAM110B PA2G4 TMEM50A DYNLL2 SELENOP TRAF2 PPP1R12A SZRD1 LRP6 BUB1B-PAK6 MED28 SEMA3F SP110 CARM1 IFITM1 NBL1 RHOA MYL12A RWDD1 BAIAP2 H2BC14 ADAMTS1 E2F8 NFKB2 FSHR CRLS1 H2BC12L KISS1R DNAJA1 NF2 H3C12 FBXO11 HERC6 CAV1 TRAF5 DSTN RAD54B DDC MDM2 IFI30 KMO APOBEC3B ZNF93 HSD17B4 UGT8 PEA15 H2AC20 ABCC4 PLXND1 YPEL1 CDC42EP2 WT1 KAT5 DHCR24 CROT ARHGEF3 BEX3 GPC1 SLC38A2 ACAA1 SGPL1 SGSH MXD3 KDM5D NDRG1 CYP3A4 MED1 UAP1 ALMS1 TRA2A ENDOD1 MAFG IFNA1 NR2C2 ELOVL6 ENDOG SCNN1A PROK2 ARHGAP26 SUFU ADGRB2 NMT2 TP53 SUPT6H DPH1 ACSM3 H3C7 CKB RAN TOMM7 RRAS TGIF1 SHH CCNE2 AKAP12 LPIN2 SERHL2 ARHGDIB TCF21 AKR1C3 NCOA6 CYB5A NBPF14 DCAF17 RBMS1 H3C6

Column: mmc2.xlsx-Table_S6-Unnamed_1
Genes (2242): CACNA1D IL3 PNPO AXL GJE1 KCNA5 GJA9 SLC16A4 APRT COXFA4L2 PRKCQ PPIB PTGFR BRD3 IARS2 SLC16A1 AGXT SSTR1 CKMT1A MAP2K1 EPHA8 UCK2 CXCR3 HSD17B8 HDAC7 HTR5A TNF FGFR4 INSR PTGS2 HMOX2 KCNH3 NQO2 SERPINA6 TAC1 CACNA1B GLB1 NGFR SDHD PDK2 KMO OAT CDK6 ALDH1A3 GJA8 PLAT SRF NDC80 TRPM7 PDHA2 CACNA1A KCNK6 PARS2 HAO1 PDE6B CSNK1D MMP8 PCYT1A GLRA3 NDUFA9 DRD2 SLC25A10 UCP3 MAPK13 CA6 PSMB11 PPIH GLYAT MELK ATP2A1 RBP3 ACP1 PLCL1 TNKS2 SLC23A1 OAZ2 ALOX5AP MMP13 NDUFS6 NDUFA11 KCNMB3 CYP1A1 PRKCH MMP10 NUAK2 IDH2 KCNK12 SHH CCKBR NNMT APP SRR MTOR PDXDC1 DPP4 ACHE OXT BCAT1 SLC10A2 SUCLG1 ADIPOR1 OGFOD1 SLC15A2 FGA SLC32A1 SHMT2 CYSLTR1 FDX1 BCAT2 LDHC CD38 COX6C CXCL8 DAGLA ALPL NCOA1 RRM2 OXCT2 TUBB3 TRPC6 PRDX2 GHRHR RAC3 CA10 CAMK1D MAPT KCNB2 KDM2A AGXT2 ADRA2A OGFOD2 PDE6H CASP3 PHOSPHO1 ACVRL1 CACNA1E KCNMB4 CYBB GJC1 METAP2 TERT RPS6KA2 HSD17B6 KCNJ12 SPR ESR1 CARM1 KCNMB2 CXCL2 CRH CHRM5 FLT4 CACNG5 RARRES1 PANX1 NLRP3 KCNQ1 EBP HSPA8 SCNN1D CETP BCR GLRX2 TUBD1 CTH TRPM8 MAP3K11 EEF2 KCNK1 CANT1 PRSS1 NDUFB2 REN PTK2 IL5RA RAB9A SLC7A8 SRD5A1 PLCD1 ASPH DHRS4 HMGB1 GPT GPRC5A BMPR1A PLK1 CARS2 PRKAR2B REG1A GNG2 RSL24D1 TOP2B AKR1B1 ACACA SLC22A11 SOAT2 IGSF10 AOX1 SQLE NOX4 GABRG3 UGCG GSTK1 CHRNA2 AVPR2 CACNA2D3 BAAT SLC6A14 VEGFA FFAR1 IVD INS STAT1 CYP11B1 CYSLTR2 COXFA4 SLC5A3 RAPGEF4 ITGB1 KCNG3 ITPA MCCC2 RARB CHEK1 ACADSB GRIN3A GJA5 GSTA4 PRKAA2 NFKB2 PADI2 LPAR3 PSMA8 KCNJ5 PCCA NDUFB6 GET3 FGFR3 CSAD KCTD16 AFG3L2 CAD ATP1B2 ALDH1A1 PSMA7 GJD3 KARS1 PSMA6 SLC13A2 GBA1 DGKA CXCR1 PTPMT1 HNMT C5AR1 GJA3 HINT1 SULT1E1 CS PNLIP NRAS SORT1 MGLL PLOD1 EWSR1 ARAF PRODH SCNN1A GPR84 NMBR GFER B3GAT1 SPHK1 KCNK13 P4HB XIAP GLUD2 BAX CREBBP GABBR1 MT-CO1 ADCY1 BMP1 LTB4R P2RY13 FLNA KCNS3 DNM1L HSD11B2 STAT3 GM2A CSF1 COX7A1 ALDH18A1 LARS2 ACAD8 CACNB1 ACVR1B LIAS MC1R GLP1R DCLK2 DGAT2 IDH3G GHSR GUCY1A1 MT-ND5 NTSR2 PDE6C ARF1 CPS1 GABRG1 KCNK18 KCNC4 ADRB3 TPO GHR SLC6A3 TRPA1 FSHR PAM TPSAB1 TLR1 ERO1B PTPN2 CYP21A2 GLDC CDKL2 ARG1 PYCR2 ADGRG3 PDE2A MAP4 KCNJ13 ALDH4A1 PGGT1B TSSK1B KDM3A EIF4G1 PRMT5 HABP2 NQO1 NCOR2 BLK PRKCE KCND2 PIK3R1 PSMA2 PDHA1 LRP2 TH SLC15A4 PKM SRD5A2 GJB4 WASL CMPK1 COX5B MYH2 CYP2A6 NAMPT CHIT1 ACE GABRA1 DNMT3B HAPLN1 SGK1 JUN PROZ TPMT NPPB GPER1 AASS AHCY GLI2 SLC6A9 KDM4E CACNA2D1 GABRR3 AZGP1 KCND1 ACSS1 NDUFA8 NDUFV2 TPH2 MAP3K7 PKD2L1 GSTA1 GAD1 CCL2 CBS HDAC2 HPGD ICAM1 RPS6KA4 ITGB3 RENBP SLC15A1 PRC1 JAK3 MYC SCN4A CTSA POLR2A ATOX1 FDXR GATM SGK2 HRAS MDH1 HAGH PSMB3 SDS COX8A SMO NDUFA7 GAK MAP3K5 ITGB2 PI4KB CACNA2D4 CDK5R1 KIT MMP25 GCDH BRD9 SLC9A1 HDAC5 SLC1A4 HSD17B2 PHF8 LY96 HBE1 IL17A CHAT NDUFB8 TXN NFS1 TPH1 SLC19A1 HTR1D CLCN2 CTSF ACVR1 CHRM2 PDE4A GGCX ATP5F1A NARS2 GSK3A DAO MMP3 GSK3B GJB1 MDH2 IL10 PHYH B2M ARPC4 NDUFA5 NDUFB9 SLC6A11 AMY2A LPA ESRRG GAPDH GPR35 PTGS1 ACADS PADI3 CDC42 PSMB7 HTR1B CPB1 EHMT1 HSD17B7 CYP26A1 NCAN PLEKHA1 MAT1A PC UGT1A6 PTGDR CDO1 PLAU TAOK2 POU5F1 RBP1 SLC25A12 CSF2RB CTSB WEE1 ADIPOR2 CTNNB1 SLC36A1 SLCO1A2 DPP7 ROCK1 CYCS HIBADH MMACHC CACNA1G CAMK4 FDFT1 NUAK1 CYP2C9 SLC6A13 TFF2 GABRA2 SCN10A CACNG6 NDUFS5 RDH13 ASPA PRKX NR5A2 RDH11 GLRX PKD2 SLC7A1 KIF11 CA12 HIBCH RGS8 KCNK9 PCCB GJC3 SHMT1 ADRA1B KDM5A NR2C2 RHOA NADSYN1 PSMA1 CA5B KCNG2 IDE UTS2R CACNG7 OPRL1 LTA4H KCNK15 ZNF215 SCLY YARS1 TBXAS1 PSEN1 SULT2B1 DHRS3 MTR UBE2N L3MBTL1 FADS2 GRK2 DKK1 USP1 GABBR2 PPP3CA ALKBH2 ADRA2C EPHA10 MGST1 CSNK1A1 PIK3CD CPQ HMMR BRPF3 ATIC CLCNKB P2RY2 STAT5B PDE6A RAPGEF3 ASRGL1 MAP3K6 ITPR2 KCNA2 LCMT1 PDE4D GRIK5 MMP15 SLC25A15 CACNG1 FOLR2 SLC12A4 BLVRB TLR9 HNF4A QPRT PLK2 PRKDC MAPK8 CPT1B EPHB4 PADI6 P3H2 ODC1 NAT10 COX4I1 PDE3A SPTLC1 ASIC3 MTAP ASL KCNMB1 NT5C2 PANX2 ATP5PB SLC22A6 RAC2 ATP5F1B KCNK3 TUBB2B P2RY10 CDC25B LTC4S GLRA2 GRIK3 PLD2 KCNJ10 B4GALT2 RAD51 RAC1 LRRK2 FLI1 HSD3B1 RXRA MRGPRX1 UTRN NPC1L1 GJB5 BRD2 PDE11A HPN PIK3CG COX7B AQP1 ANXA5 F2RL1 PLOD2 SMARCA4 MT-CO3 SLC25A6 ADK PRKAG1 GRM1 DDC HARS1 EPRS1 THBD EPHA6 RGS4 PLOD3 AKR1D1 PDXP HDAC4 NEUROD1 P2RY6 CYP3A4 HCK ACLY CKMT2 CDK3 VDR SCN2B SNCA TP53 AIFM1 EPAS1 ATP1A2 SRPK1 CACNA1S PIK3R3 HTR1E LIPF KCNMA1 CAMK2A FXYD2 ALDH1L1 HDAC10 SLC25A5 ARPC5 HADH NOS3 ARPC2 ADAM28 NDUFS3 HDAC3 GABRR1 PPIG EGLN2 CASP1 PDGFRB PYGM GMPS NR3C1 FLT1 ERBB3 KYAT1 ACAN CD274 PRKAR1A KCNC2 VKORC1L1 DRD3 SSTR3 SENP2 FURIN GSTA5 PFKFB3 HAO2 PSMD1 SOD1 EPHA5 POLE3 SLC5A2 NDUFA3 SRC ATP4B RPS6KA1 TRPV3 CLK1 GJB7 ALDH1A2 UCKL1 HRH4 KLF4 BTK CHRM4 MT-ND3 SAA1 TNFSF13B ACTA1 HCN4 DCK CSNK2A2 SCN3B GRIK2 GLS2 EGF RPS6KA3 ELN CCR4 PPP2CA SSTR4 P4HA2 GPX4 SCN9A CALCR GBF1 NDUFB1 GPX6 GSTM4 ACSL1 CSNK1G2 ACOX1 DPYD CYP2B6 DNMT1 HRH3 ATP5F1D CFTR PTGR1 GABRR2 SLC52A2 RBP4 EGLN3 CRY1 STK17A PLA2G1B EHMT2 ACADM LTF CYP1B1 F9 TACC3 PLD1 BIRC5 KCNQ4 TUBA3E AR EPHA3 SLC47A1 ITGAV TAAR1 PLA2G2E C1QBP TLR3 FES NDUFC2 ENPEP AKT1 RDH14 KCNK10 SLC25A13 SYK SIRT1 HTR3A ORM1 DHH CRAT ATM NT5E SH2B3 SDHA POLA2 VWF SUCLG2 CHRNB4 NR3C2 SLC12A2 STK10 SCN4B CDK15 SLC12A3 PTPRS ALOX12 TRPM4 PRKAA1 SUCLA2 HPD KAT5 CNR1 MMP14 NDUFA6 MRTFA PLCG1 PTK2B SIRT3 RIPK2 CYP7A1 RORB ITPR3 PAPOLA APH1B PIPOX CTSS NSDHL TUBA8 EP300 CHRNB2 CACNG4 CHRNG NOX1 HCN3 MAPK8IP1 GRK3 RETSAT NR1H4 ERO1A CYP1A2 CA14 HDAC8 F13A1 GPBAR1 PPARA GSTM2 DYRK1B TUBA3D MET SCD SMOX MSMO1 SLC47A2 KAT2A KCNJ8 PDHB SHBG RPL15 MGMT FABP6 BDH1 TLR8 KCNG4 P3H3 IARS1 GANC NDUFA13 RARA GRM3 AVPR1B LSM6 G6PD ERN1 ABCC2 FKBP1A TGFB1 ABCB4 OAZ1 EPHX2 TRPV5 WARS2 S100A4 BRAF GAPDHS GRM8 S100B KCNS2 AZIN2 ALDH3A1 PARP2 RPS6KB1 SLC19A2 CTSK PDE1A HCRT SCN7A NTSR1 TACR1 CCKAR CPT2 NRP1 MYBPC3 CERK NTRK1 KCNJ1 DHFR HCN2 MC3R PFAS KCNJ3 USP7 BGLAP CPA1 MAN1B1 ROCK2 GART KDM4A CTDSP1 MT-ND4 PLA2G6 NDUFS2 PSMB8 HCRTR2 ADA PDE10A KCNA7 MKNK1 KCNH2 PIM3 GLYATL1 PYGL EARS2 CDK7 MMP1 AKR1C2 AMT PDE7B S1PR4 SLC38A5 SLC7A3 NDUFAB1 TUBA1B HCAR2 FGR SLC2A2 GSTO1 GLS CCL8 BST1 PGRMC1 PNKP TUBB PGD MTTP DDR2 PTGER3 CYP17A1 CATSPER4 TYK2 MTHFR PIM1 BHMT2 PRMT6 ADCY5 CRYZ CHRNA7 CTSC KCND3 CSK S100A12 FFAR3 CES1 GALE WWP1 MMP27 POLB LSS DRD5 DRD4 PI4K2B PHGDH ADH7 BIRC2 EPHB6 NFATC1 FTCD DMD PRKCD SOAT1 MC4R HTR2C FFAR4 CLCA1 VCP DDAH1 IGF2R MYLK2 PRKG1 PDPK1 ADH1A NCOA2 TUBB2A LTB4R2 ATP1B1 RDH5 ANPEP GAD2 P2RX3 LDHAL6B DIO1 HSPA5 SSTR2 LIPT1 SCN1B SPIRE2 TRPV1 GJA10 ALDH5A1 POLE2 TMLHE CA7 MMP26 MAP2K7 PTPN6 BRD1 HSP90AA1 GOT2 FBP1 TRPV6 PLA2G2A NDUFS4 CACNB4 ITGA2 OPRD1 PYCR1 TRPM6 SELE SELP DOT1L SLC7A4 KRT12 GPR17 CCL7 HTR7 PRKCA SLC5A8 TNNC1 AHR GABRB3 ITGB7 S1PR1 RET KCNA4 CELA1 KCNJ4 PCYT1B HAPLN4 FGB ARPC1B PRKACA GNRHR TXNRD1 NOS2 ALDH1B1 GRIA1 DAGLB PIK3CA CACNA1F CLK4 HGS MAPK14 KCNA3 COX5A YARS2 ARG2 PREP DDAH2 GRID2 GSTM3 ITGAL CARS1 SLC2A3 CKM SLC29A1 PLG ADORA3 SLC22A12 HCAR1 OGA SUCNR1 ALPG COX7C CYP3A5 CALY ERBB4 ITGA5 GUCY1B1 APAF1 LAP3 KCNT2 CCND1 B4GALT1 GABRG2 PHYKPL NAE1 NPY5R PAK3 MAP2K5 S1PR3 TNFSF11 CASR CALCA PI4K2A ABCC1 DNM1 MGAM AKR1C4 KCNC1 CREB1 COMT CYP2A13 CYP27B1 CENPE CHRND GSTA2 IKBKG PDE1C S100A13 BRS3 ALAS1 AKR1C1 PSMA3 GPX3 CACNG8 GABRA3 GABRA5 HLCS UBA3 ADORA2B TK2 CHRNA5 SSTR5 MMP7 ORM2 ANXA1 GSS DAPK3 RPL26L1 GSTT1 CHD1 RDH8 TRIO CYP2D6 KCNE1 S100P APEX1 NEK11 HSPA1A CD44 MTHFD2 VKORC1 GATB GPI PTGER4 LIMK2 RIDA ITGA2B BHMT PPP2CB ELANE TYMS GRIN3B TNK1 SLC8A1 GRIN2C SLC16A6 GJA4 KCNF1 OAZ3 SLC16A5 MYD88 F10 VARS1 SI GABRP ABL1 CA8 HDAC1 SERPINC1 L3MBTL3 NCF4 EIF2S1 NEU2 GPD1 GCGR TLR4 MMP28 SLC29A4 ACTB SMAD2 UCP1 RPS6KA6 PPARD PI3 COL1A1 DGAT1 NDUFV1 CPT1A PDE9A GLI1 GNAS SLC2A4 TARS2 GUCY1A2 MAOB CACNG2 GJB2 CTNS KCTD8 EGFR CA11 SLC7A9 PLK3 PTGER2 SLC18A1 PKN2 ADSS2 SLC16A7 SLC19A3 ROS1 P2RY4 KYNU FAAH2 ACAA2 SMPD1 CHUK MT-ND6 ADAMTS5 CA9 PBRM1 IRF3 PAICS ACAT2 LYZ RYR2 BLVRA POLE CHRNA3 HTR6 NR1H3 SPTLC2 PTGES ACTR2 CRY2 LDLR ALB P2RY12 KCNG1 HPGDS UGT1A9 CBR1 ADRA1D TUBA1C SORD KDM5C DCN PLK4 TOP2A ITK CLCNKA NR5A1 FAAH DBH GRIA2 IL12B HLA-A NARS1 SLC12A1 ASMT GAST CYP2J2 APH1A CATSPER3 PPM1D MAP3K9 ITGA4 TNK2 A2M SCN3A MARK3 SERPIND1 HMGCS2 FPGS ATP2C1 CYBA GJB3 ATP2A2 KCNH5 PRMT1 KCNH1 LCK ME1 NR1I2 KCNQ5 ABCB1 P2RY1 DLG4 NPBWR1 CTSD CAMK2G CCR3 PRNP WARS1 HTR2A KAT2B ADH5 GPR139 CACNB2 BCL2L2 CSNK1G3 PSMB6 PON1 RPS6KA5 DRD1 F12 SIK1 KRTAP5-2 RNASE3 SLC6A1 EPHA1 CCR5 CKB ACSL3 ATP1A3 CA3 OTC PAK4 PPCDC F7 SLC5A1 MMP9 CA13 LPAR2 CATSPER2 SEC14L2 GRPR TUBE1 CYP2C18 ELOVL4 CES3 PTK6 CLK3 IL5 PDGFD BRDT SELL GPX2 GCK OXGR1 KCNV1 IFNG GLUL WAS MAPKAPK2 SOD2 GPX5 NPEPPS VCAN LIF CDK8 FCGR1A MAPK3 PRMT3 TCF4 DDX6 CACNG3 PTGER1 TACR3 GP9 ALAD ESRRB RALA MAPK10 TBXA2R PLA2G7 PSMD2 SULT2A1 SCNN1G FNTA SLCO1C1 RLBP1 AURKB HSD17B3 MMP11 NAGK HCN1 RYR1 DNPEP PKD1 AKR1A1 P2RX7 GPX7 DNM2 RHO ACE2 MAP3K10 KDM6B RPL3 CFD KDM5D AURKC DHODH AARS1 POR ADRA2B NFKB1 MAP1A PDE1B CCR1 HIF1AN HTR1F FGG NDUFB10 GABRA6 EGLN1 MUC2 MT-ND1 ABCB11 ABCG2 PADI4 EIF2AK4 GRIA4 RYR3 LGSN HBG1 CCNA2 RPL13A LHCGR AQP9 IHH ASS1 PTPRE SLC7A2 NDUFS7 GRM7 NCF2 FASN KCNQ3 MLNR RNASE1 ALDH3B2 ACVR1C KCNH8 CTPS1 CHRNB3 ABCC9 MAP3K1 PRKAG3 PSMB9 HAL PRKAB1 PSMB1 CHRM3 CYB5R1 WNT5A HDC RORA GPX8 GPR143 KYAT3 S100A2 SCN5A CNGA3 LIMK1 LDHA MMP12 SEPSECS MMP24 TPP2 ENOX2 CYB5R3 PDGFRA INCENP ADORA1 TEK KCNS1 GLYATL2 MPL CYP3A7 ITPR1 LRAT SLCO1B1 EPHA2 EIF4E BBOX1 IDH3A TRPC4 TAT SERPINB3 PDE3B CEL SLC46A1 CCNE1 RPL23A BTRC KCNQ2 NALCN DHPS APC CYP19A1 NDUFS1 CDH2 HS3ST3A1 HTR1A DHCR7 ALOX15B ALDH6A1 RAMP1 PRKAB2 HCRTR1 KCNH7 PPARG S1PR2 C8G PECR PSEN2 NR1H2 PSMB5 ERBB2 TSPO ABHD6 TRDMT1 SV2A PDE4B FGF2 PDXK BCL2L1 PROC GLRA1 KCNA1 KCNJ14 NNT FNTB GABRA4 AMD1 S1PR5 AGTR1 F2 PASK LCT SNU13 ATP4A YES1 TGM2 MMAA CDC7 CATSPER1 RORC ADSS1 AMY2B LYN MAPK11 P4HTM EIF5A AADAT CYP2C19 ADRB1 NAGS SRPK2 KIF18A SLC22A8 CD55 ADCY2 PGR ARPC3 RPL8 JAK2 LYPLA1 CDK2 CPA2 KCNA10 SERPINE1 USP2 CHEK2 RELA ADORA2A TYR DPEP1 MYLK VCAM1 H6PD PI4KA MT-ND2 RPL19 NDUFB4 AADACL2 CCNB1 PARP15 NFKBIA NTRK2 CDK4 MMP21 FFAR2 CDK1 PLAUR GJC2 MRE11 GSTA3 ACSL4 LIG1 FRK NDUFB5 MAP2 GCLM POLE4 CASP8 HBB AKR1C3 GSTM5 SMAD3 TRPC3 SLC5A6 NEU1 TRPM3 ALDH7A1 SLC13A3 SMN1 KDM4B AVPR1A GGT1 KCNH4 PDK1 SLC38A3 PSENEN GPR18 CHRNA6 CNR2 ME3 RRM1 CYTH2 RHOC PIM2 GRIN2D DARS2 NDUFA10 SMS ALOX5 CDH5 POMC PAH ATP6V1A MCCC1 SDHC TNFSF10 AXIN1 FOLR3 MBL2 PLPBP HDAC6 LIG3 KCNC3 SLC10A1 SLC25A2 ENPP2 KCNV2 FLT3 PKN1 FECH QDPR EIF2AK3 LIPE NGF HSD17B10 HTR3B NAGLU TOP1 RRM2B GSTM1 PRKAG2 NDUFA2 TAS1R2 GSTP1 NAGPA GSTO2 OPRM1 SLC1A2 SLC1A6 SLC6A7 SGPL1 PCTP MAPK7 CACNA2D2 SLC1A1 CDC25A GRIN2A STMN4 ACACB GJB6 PDE5A ADAM17 STK4 GJD2 KCNN4 PAK5 DMPK TUBB1 CLCN7 BACE1 DLD COX6A2 KCNK2 RPL11 SLC25A22 KDM4C HASPIN PADI1 ESR2 SDHB USP14 ALDH3A2 EPHB2 SCN8A CLCN3 ADH4 CALCRL IDO1 SEC14L4 MC2R AMHR2 ITGB6 COX6B1 MMP16 GPR119 FYN EDNRA MOCOS SLC25A4 FADS1 PLA2G4A KDM1A XDH ACKR3 ABCA1 PORCN PPP3R2 HCAR3 OXTR GRID1 SLC1A5 CACNA1C PSMB10 ACAT1 KCNJ6 CDIPT GABRD PSAT1 SIGMAR1 XPO1 ASNS SPTLC3 HIF1A CAMLG PTPN1 LDHB ATP5F1C EIF2A WDR5 SLC6A8 NDUFB7 STS MAOA UGT3A1 IMPDH1 HSD17B4 GCSH PSMB2 PRKCZ PKLR ME2 LPL PLCG2 CA1 NDUFC1 PLCB3 CYP4A11 HMGCR RALB C1R LPAR5 HTR4 TTR PDE4C ANO1 ESRRA EPHA4 PTGDR2 CDK9 SIGLEC1 USP9X MME KCNB1 DYRK1A LDHAL6A GRM4 CXCR4 ACSS2 TTK TGFBR1 SLC7A11 ADRA1A TRPC7 RNPEP SLC16A8 CSNK1E AKT2 PLCB2 BRPF1 GRM6 SIRT2 GRM5 PIEZO1 MALT1 MAP3K2 FGFR1 SCNN1B KHK AURKA MAP4K5 PPIC SFRP1 GRIK4 CRHR1 SLC13A1 PRKCG FGFR2 ALK TUBG1 MTRR TUBB8 POLD1 L3HYPDH NDUFB3 GPT2 NEDD4 MBTPS1 MCHR1 PTGIR HIPK3 TPK1 FPR1 PPAT CRHR2 GSTZ1 MMP2 SLCO2B1 PSMA4 BAZ2B PIK3R2 KRAS KCNA6 RPL37 GABRQ FOLH1 CA4 HSD3B2 CCR2 ABCC8 SLC1A3 INSRR KCNN3 CSF1R NPR1 GRM2 TRHR THRB CA2 BMPR1B PROS1 SLK THNSL1 UCP2 ALDH3B1 IL4I1 MTNR1B TARS1 TRPM5 NFE2L2 SCN1A BCL2 SCN11A AGTR2 SRMS NR0B1 OXCT1 DNMT3A MMP23B SLC5A11 RTCB PARP1 AMY1A P4HA1 FPR2 S100A1 MCOLN3 THRA SLC25A18 CCR9 CHRFAM7A PKMYT1 MMP19 EED KDM7A ENTPD3 NDUFA12 MTFMT AOC3 PRDX5 CBFB SCN2A VDAC2 CDC42BPA TYRO3 MMP20 GRIN1 CACNA1H CDC25C OGDH CYP2C8 SPHK2 PSMB4 CLCN1 AARS2 PDE7A CHRNA10 MAP2K2 GSR HSD11B1 GNRH1 PIK3C3 RXRG GANAB RPL23 TRPV2 CYP11B2 MGST3 PRLR SLC2A1 GCLC EPHB3 PIK3CB TXNDC12 MT-ND4L PKIA CHRNA4 SMYD2 NCF1 GLRB HADHA IMPDH2 ACTR3 TUBA4A BAZ2A AOC1 BMP2 ATP1A1 NUDT1 PDE8A RPS2 FABP4 PANX3 TRPM2 SEC14L3 ACO2 ALDH9A1 PTGIS CALM1 MC5R CDKN1A AKT3 SLC18A3 BIRC7 NPY2R CTSG AKR1B10 MMUT POLA1 CALR HTR2B SLC6A4 JAK1 HSP90B1 TLR2 SGK3 ATP1B3 HSPB1 KCNN2 GRIN2B TRPC1 GCAT SLC6A12 KCTD12 CYP2E1 HAPLN3 TNNC2 PGF CSNK2A1 GABRB2 ATP6V1C1 PNP RPL10L DBI TGFBR2 TRPV4 CTSV OPLAH PYGB ATP1A4 OXER1 FABP2 TYMP MCL1 UCHL5 CTSL NISCH SLC18A2 CXCR2 ESD PPIA SLC15A3 ANG GFUS MIF CHRNE BDKRB1 CDA GPR12 EHHADH CDK5 GLUD1 LPAR1 MTHFD1 IDH3B EPHB1 HHAT MTNR1A IKBKB GOT1 TACR2 ACY1 IL12A PIP5K1C USP10 MT-CO2 FOXM1 CHRM1 IGF1R ACY3 ADH1B EPX TUBA1A NPY1R GRIA3 TXK MAP3K8 UGDH KCNJ11 IDH1 UGT1A1 RXRB GAMT CACNB3 MMP17 KDM6A KEAP1 BIRC3 DLAT PTAFR DARS1 ADRB2 NDUFA1 PRKCB TOP1MT SLC3A1 CYP51A1 STK33 SLC6A2 NR1I3 PTPN4 GGPS1 RARG SLC16A2 HPRT1 NDUFS8 MST1R TUBB6 TRPC5 GPR55 CACNA1I ADH1C HK2 NPSR1 GABRB1 ASIC1 IMPA1 PIKFYVE PPIF ATR ABL2 CMA1 MAPK12 SIRT5 TNKS IRAK4 SLC6A5 ABAT HSD17B1 CHRNA9 BMX GJD4 B4GALT4 TUBB4B SLC36A2 ALDH2 MERTK SDSL NOXO1 KDR POU2F2 M6PR PTGR2 RAF1 LARS1 ABCG1 HRH2 GPR39 PYCR3 USP13 SLC1A7 PDE6D SLC16A3 BCHE GABRE STK24 SLCO1B3 SLC23A2 GNMT GRIK1 EPHA7 SLC12A5 KCNK4 IL1B STK17B NOS1 PAK2 ENPP1 HRH1 MPO CHRNA1 HMOX1 EZH2 MDM4 CHRNB1 BRD4 NEIL1 TUBA3C PSMA5 PDE6G TLR7 RFK HBA1 F2R DDR1 CYP11A1 PDE8B NTRK3 GAA NDUFV3 KCNJ15 MAPK1 SLC37A4 PAK6 KCNH6 MAN2A1 SMURF2 AGER CA5A TREM1 FDPS MAPK9 P2RY11 IL6 EDNRB MAT2A GJA1 GADL1 SST MGST2 GPRC6A FGF1 ALAS2 HDAC9 P3H1 MDM2 KRT7 MARK1 CYP3A43 GUCY2C MKNK2 ASIC2 RDH12 PAK1 PTPN11 RIPK1 LCMT2 CRBN P2RX4 PRKCI OPRK1 KCNN1 INPP5D B4GALT3 GPX1 BDKRB2 GLO1 HDAC11 ZACN ALKBH3 PARP3 CAT HSP90AB1 TUBB4A

Column: mmc2.xlsx-Table_S7-Table_S7_The_list_of_screened_genes_for_constructing_the_ARS
Genes (79): FASTKD4 SERPINH1 FKBP5 MGP PDE6D PYGB IGFBP3 CYP3A4 NMU PRAF2 UBE2J1 PAX9 AKR1C3 UBE2I SPP1 PARP2 LILRB3 BTG2 LTB4R SLC25A14 CYB5A RFTN1 DDC HEYL CSPG5 MICALL2 IFI30 BAP1 HELLS CDK6 MT1H FOXH1 CCNE2 DHH MYBPC1 CACNG4 RUNDC3A CYP2B6 PLK4 SPCS3 AMIGO2 TP53 SERPINI1 HOXC5 DALRD3 CCNE1 RBM10 ARVCF E2F8 ARG2 WSB1 PDGFB AZGP1 RRM2 SLC15A2 LIFR CPE FOXO1 ABCC5 IFITM3 FN1 ENO2 PCBP4 MXD3 RAD54L SMAD4 CDKN2C PLXND1 FGD1 KIAA0319L EHHADH OBSL1 BUD31 GPC1 FGF17 GAL3ST4 HES6 RAD9A CYP17A1
